Paper: PMC4630302
Gene lists read by software from the paper's tables and supplementary files (Rummagene). Names were converted to human gene symbols, whatever the organism studied; row order is not kept.

Column: fnins-09-00406.nxml--Gene_symbol
Caption: point mutations have been identified in thousands of patients with ASDs (Gilman et al., 20**1**)  High-confidence risk factors for ASDsADNPANK2ARID1BASH1LASXL3BCL11ACACNA2D3CHD8CTTNBP2CUL3DYRK1AGABRB3GRIN2BKATNAL2MIB1MLL3POGZPTENRELNSCN2ASETD5SHANK3SUV420H1SYNGAP1TBL1XR1TBR1
Genes (26): GABRB3 CHD8 ANK2 SETD5 KATNAL2 BCL11A PTEN TBR1 KMT2C ASH1L DYRK1A ASXL3 ARID1B CUL3 SHANK3 KMT5B SCN2A RELN MIB1 CACNA2D3 POGZ GRIN2B TBL1XR1 SYNGAP1 ADNP CTTNBP2
